Source: Rummagene, which extracts columns of genes from supplementary tables. Genes are given as human symbols even where the study used another organism, and not in the table's order.

Genes (5): GAPDH, IL6, NOS3, THBD, SELE
Column: v1.xml-Table_1-Gene

Paper: PMC3707950
